Paper: PMC3734239 (part 2 of 2)
Gene lists read by software from the paper's tables and supplementary files (Rummagene). Names were converted to human gene symbols, whatever the organism studied; row order is not kept.

Column: pone.0070498.s012.xlsx-S3-OVC_modules-Unnamed_11
Caption: genes is 57. All genes in the modules are listed in Table S2 and **Table S3**  List of identified modules for OVC. (XLSX)  Click here for additional data file
Genes (19): HIF1A, ASCC2, SRRM1, APC, RPL11, HGS, CCND3, EPHA2, ALB, DAB1, CENPE, PCNA, CCDC33, HOXB2, ARNT, CD79A, AURKB, STXBP3, NR0B2

Column: pone.0070498.s012.xlsx-S3-OVC_modules-Unnamed_12
Caption: genes is 57. All genes in the modules are listed in Table S2 and **Table S3**  List of identified modules for OVC. (XLSX)  Click here for additional data file
Genes (19): ERBB2, MAX, APLP2, ARPC3, AMPH, SRSF9, RPL13A, CENPN, TGS1, BIRC5, HOXB3, E2F1, POLD1, CD2AP, FAS, CD101, ASF1A, NR2C1, INS

Column: pone.0070498.s012.xlsx-S3-OVC_modules-Unnamed_13
Caption: genes is 57. All genes in the modules are listed in Table S2 and **Table S3**  List of identified modules for OVC. (XLSX)  Click here for additional data file
Genes (19): ASF1B, ARHGEF2, CCNB2, AP1M2, ERCC6L, MYC, HOXB6, CD3E, EDN1, WDR77, FLOT2, RPL18, ASCC2, ALYREF, NRIP1, CDK11A, FOXO1, PRB1, KITLG

Column: pone.0070498.s012.xlsx-S3-OVC_modules-Unnamed_14
Caption: genes is 57. All genes in the modules are listed in Table S2 and **Table S3**  List of identified modules for OVC. (XLSX)  Click here for additional data file
Genes (18): NDC80, ASF1A, CDC42, AP2A2, ARL3, CDC20, ATXN1, CDK2, LCP2, PRIM2, PIAS4, FRS2, EGF, SNRPF, HOXD4, GAB2, RPL34, NR2F2

Column: pone.0070498.s012.xlsx-S3-OVC_modules-Unnamed_15
Caption: genes is 57. All genes in the modules are listed in Table S2 and **Table S3**  List of identified modules for OVC. (XLSX)  Click here for additional data file
Genes (18): BAG6, ASPM, APC, CENPE, NCBP2, PIK3R1, ITPR1, RUNX2, ASF1B, HSF1, ERBB3, TP73, NSL1, CDKN1A, FRS3, RPL35A, PNRC2, DAB1

Column: pone.0070498.s012.xlsx-S3-OVC_modules-Unnamed_16
Caption: genes is 57. All genes in the modules are listed in Table S2 and **Table S3**  List of identified modules for OVC. (XLSX)  Click here for additional data file
Genes (17): PTEN, RPL41, FOXO1, ATF3, NUP153, ATM, PTPN22, DAPP1, PHAX, JAK1, CENPF, KLF4, SAP18, ARHGEF2, FYB1, BCL3, CPSF6

Column: pone.0070498.s012.xlsx-S3-OVC_modules-Unnamed_17
Caption: genes is 57. All genes in the modules are listed in Table S2 and **Table S3**  List of identified modules for OVC. (XLSX)  Click here for additional data file
Genes (17): BDP1, PSMA3, PLK1, FYN, ATP2B1, KIF11, ATXN1, SKI, FOXO3, DOCK1, RPL5, LCP2, ATM, CUL5, RAPGEF1, PXN, LRP6

Column: pone.0070498.s012.xlsx-S3-OVC_modules-Unnamed_18
Caption: genes is 57. All genes in the modules are listed in Table S2 and **Table S3**  List of identified modules for OVC. (XLSX)  Click here for additional data file
Genes (17): NCAM1, STAT5B, LMNB1, RPL6, PPP1CC, AURKA, SRRM1, RAN, HRAS, BNIP3, DLL1, DYNLL1, MGMT, AURKB, STAT4, BAG6, GAB2

Column: pone.0070498.s012.xlsx-S3-OVC_modules-Unnamed_19
Caption: genes is 57. All genes in the modules are listed in Table S2 and **Table S3**  List of identified modules for OVC. (XLSX)  Click here for additional data file
Genes (14): MSH6, RANBP9, TYK2, NCAPH, EDIL3, EDF1, RPL7A, CDC20, GSK3A, BRAP, TDG, NEDD9, IGF1, BCL3

Column: pone.0070498.s012.xlsx-S3-OVC_modules-Unnamed_20
Caption: genes is 57. All genes in the modules are listed in Table S2 and **Table S3**  List of identified modules for OVC. (XLSX)  Click here for additional data file
Genes (16): BDP1, BAIAP2, EGF, RPL8, PAK2, VAV2, IGF1R, AHCTF1, UBE3A, MYC, HDAC2, EXOSC10, NEK2, RUNX2, B9D2, BTF3

Column: pone.0070498.s012.xlsx-S3-OVC_modules-Unnamed_21
Caption: genes is 57. All genes in the modules are listed in Table S2 and **Table S3**  List of identified modules for OVC. (XLSX)  Click here for additional data file
Genes (15): BLM, ERBB3, FBLN1, ICAM1, BAIAP2, ANAPC11, RPLP0, CALCOCO2, INS, STAT3, PIK3R1, PRC1, CASP1, VAV3, NAP1L1

Column: pone.0070498.s012.xlsx-S3-OVC_modules-Unnamed_22
Caption: genes is 57. All genes in the modules are listed in Table S2 and **Table S3**  List of identified modules for OVC. (XLSX)  Click here for additional data file
Genes (14): CCDC33, ANAPC2, RPLP2, BNIP1, KIR2DL5A, BAK1, IKBKB, PLAUR, PSMB10, NFE2L2, TRIM24, FEZ1, CCNE1, F2RL1

Column: pone.0070498.s012.xlsx-S3-OVC_modules-Unnamed_23
Caption: genes is 57. All genes in the modules are listed in Table S2 and **Table S3**  List of identified modules for OVC. (XLSX)  Click here for additional data file
Genes (13): GBP2, PRKCE, RPS11, BNIP3, CCHCR1, IL2RA, ANAPC7, CCT2, BCL2L1, FES, PSMB8, NUP98, LEPR

Column: pone.0070498.s012.xlsx-S3-OVC_modules-Unnamed_24
Caption: genes is 57. All genes in the modules are listed in Table S2 and **Table S3**  List of identified modules for OVC. (XLSX)  Click here for additional data file
Genes (13): GTF2H3, INS, BRF1, PROX1, CCNB1, PSMD13, PRKCH, FRS2, RPS15, LIFR, BIRC5, CDC37, AURKA

Column: pone.0070498.s012.xlsx-S3-OVC_modules-Unnamed_25
Caption: genes is 57. All genes in the modules are listed in Table S2 and **Table S3**  List of identified modules for OVC. (XLSX)  Click here for additional data file
Genes (13): CDC42, BTF3, B9D2, CCNH, NEDD9, HDLBP, PSMD9, BTBD2, PRKCQ, FYN, INSR, RPS6KA1, RPS18

Column: pone.0070498.s012.xlsx-S3-OVC_modules-Unnamed_26
Caption: genes is 57. All genes in the modules are listed in Table S2 and **Table S3**  List of identified modules for OVC. (XLSX)  Click here for additional data file
Genes (12): BTRC, IGF1, BIRC5, PIK3R1, JUN, STAT3, RPS23, CDC5L, RAD51, PRKCZ, CCNL2, GDNF

Column: pone.0070498.s012.xlsx-S3-OVC_modules-Unnamed_27
Caption: genes is 57. All genes in the modules are listed in Table S2 and **Table S3**  List of identified modules for OVC. (XLSX)  Click here for additional data file
Genes (13): BUB1, STAT4, MAP2K4, RPS24, PRKCH, PTPN11, IGF2, CDH1, GFRA1, CD101, RCC2, SPDL1, CALCOCO2

Column: pone.0070498.s012.xlsx-S3-OVC_modules-Unnamed_28
Caption: genes is 57. All genes in the modules are listed in Table S2 and **Table S3**  List of identified modules for OVC. (XLSX)  Click here for additional data file
Genes (13): ILF3, TACC2, CDH5, GHR, BUB1B, CD2, RPS25, CCNA2, SPAG5, MAPKAPK2, PTPRE, CCDC33, PRLR

Column: pone.0070498.s012.xlsx-S3-OVC_modules-Unnamed_29
Caption: genes is 57. All genes in the modules are listed in Table S2 and **Table S3**  List of identified modules for OVC. (XLSX)  Click here for additional data file
Genes (13): CDC40, MCM2, TCF3, CCNB1, PXN, HDAC4, CACNA1C, MAX, CDK11B, TACC3, CCHCR1, SNCA, RPS27A

Column: pone.0070498.s012.xlsx-S3-OVC_modules-Unnamed_30
Caption: genes is 57. All genes in the modules are listed in Table S2 and **Table S3**  List of identified modules for OVC. (XLSX)  Click here for additional data file
Genes (13): TP73, RANBP9, CDCA8, CCNH, MTA1, CDK17, MCL1, HGS, CDK11A, CBL, RPL22, UBE2C, SPHK2

Column: pone.0070498.s012.xlsx-S3-OVC_modules-Unnamed_31
Caption: genes is 57. All genes in the modules are listed in Table S2 and **Table S3**  List of identified modules for OVC. (XLSX)  Click here for additional data file
Genes (13): MYC, MYL6, CDK5, SPDL1, ZBTB17, SPTB, ZWINT, CDK19, RAPGEF1, RPS16, HMGCR, CDKN3, CCNL2

Column: pone.0070498.s012.xlsx-S3-OVC_modules-Unnamed_32
Caption: genes is 57. All genes in the modules are listed in Table S2 and **Table S3**  List of identified modules for OVC. (XLSX)  Click here for additional data file
Genes (12): HRAS, CDK2, RPS26, CCNA2, NCBP2, SELE, THY1, CDKN2A, CDKN1A, CENPA, NCOR2, CDC40

Column: pone.0070498.s012.xlsx-S3-OVC_modules-Unnamed_33
Caption: genes is 57. All genes in the modules are listed in Table S2 and **Table S3**  List of identified modules for OVC. (XLSX)  Click here for additional data file
Genes (12): NFKB1, CDK7, CENPF, CDC7, CDKN2A, SOCS3, BMPR1B, CCNB1, NFYB, IL12B, TNK2, FOXM1

Column: pone.0070498.s012.xlsx-S3-OVC_modules-Unnamed_34
Caption: genes is 57. All genes in the modules are listed in Table S2 and **Table S3**  List of identified modules for OVC. (XLSX)  Click here for additional data file
Genes (12): CCNB2, TRPV4, STAT1, NR2F2, CHD1, EIF3G, CDK11A, CENPH, NOTCH1, IL23R, CDKN3, KIF15

Column: pone.0070498.s012.xlsx-S3-OVC_modules-Unnamed_35
Caption: genes is 57. All genes in the modules are listed in Table S2 and **Table S3**  List of identified modules for OVC. (XLSX)  Click here for additional data file
Genes (12): TYRO3, IL2RA, PCNA, STAT3, CENPF, EIF4E, CDK2, NRIP1, CCNF, KIF20A, CHGB, CENPQ

Column: pone.0070498.s012.xlsx-S3-OVC_modules-Unnamed_36
Caption: genes is 57. All genes in the modules are listed in Table S2 and **Table S3**  List of identified modules for OVC. (XLSX)  Click here for additional data file
Genes (12): CCNG1, CIRBP, CEP164, STAT5B, KIF23, FSHR, VEGFA, CDK7, POLE, IL7R, PFKFB2, CENPT

Column: pone.0070498.s012.xlsx-S3-OVC_modules-Unnamed_37
Caption: genes is 57. All genes in the modules are listed in Table S2 and **Table S3**  List of identified modules for OVC. (XLSX)  Click here for additional data file
Genes (12): PGD, RPL26L1, CLIP1, POLR2K, INSR, CEP170, CPSF1, TIE1, CCT2, CHD1, NCAPD2, WASF1

Column: pone.0070498.s012.xlsx-S3-OVC_modules-Unnamed_38
Caption: genes is 57. All genes in the modules are listed in Table S2 and **Table S3**  List of identified modules for OVC. (XLSX)  Click here for additional data file
Genes (11): POU2F2, TREML1, CDC14A, DLGAP5, RPL37, CPSF6, CIRBP, CEP290, NCAPG, PIK3R1, IQGAP2

Column: pone.0070498.s012.xlsx-S3-OVC_modules-Unnamed_39
Caption: genes is 57. All genes in the modules are listed in Table S2 and **Table S3**  List of identified modules for OVC. (XLSX)  Click here for additional data file
Genes (11): PPP1R8, RACGAP1, JAK1, CEP72, PKN2, NELFB, CDC20, TNPO1, VEGFA, CREBBP, DSN1

Column: pone.0070498.s012.xlsx-S3-OVC_modules-Unnamed_40
Caption: genes is 57. All genes in the modules are listed in Table S2 and **Table S3**  List of identified modules for OVC. (XLSX)  Click here for additional data file
Genes (9): SMC4, PPM1A, CETN2, KIF2C, PRKACA, CPSF1, MAP2K3, CSNK2B, CDC37

Column: pone.0070498.s012.xlsx-S3-OVC_modules-Unnamed_41
Caption: genes is 57. All genes in the modules are listed in Table S2 and **Table S3**  List of identified modules for OVC. (XLSX)  Click here for additional data file
Genes (9): CDC42, CTCF, KNTC1, PRKACA, STMN1, CHEK1, CPSF6, PSMD9, MAP2K4

Column: pone.0070498.s012.xlsx-S3-OVC_modules-Unnamed_42
Caption: genes is 57. All genes in the modules are listed in Table S2 and **Table S3**  List of identified modules for OVC. (XLSX)  Click here for additional data file
Genes (9): MAD1L1, DDX6, MAP3K1, QKI, VIM, PRKCQ, CKAP2, CREBBP, CDC5L

Column: pone.0070498.s012.xlsx-S3-OVC_modules-Unnamed_43
Caption: genes is 57. All genes in the modules are listed in Table S2 and **Table S3**  List of identified modules for OVC. (XLSX)  Click here for additional data file
Genes (8): DEK, RAD52, CDCA3, CTCF, CKS2, NEK2, PRKCZ, NCAPH

Column: pone.0070498.s012.xlsx-S3-OVC_modules-Unnamed_44
Caption: genes is 57. All genes in the modules are listed in Table S2 and **Table S3**  List of identified modules for OVC. (XLSX)  Click here for additional data file
Genes (8): RAVER1, NFKB1, NEK2, CDCA8, CSNK1D, CTDP1, DNA2, PTEN

Column: pone.0070498.s012.xlsx-S3-OVC_modules-Unnamed_45
Caption: genes is 57. All genes in the modules are listed in Table S2 and **Table S3**  List of identified modules for OVC. (XLSX)  Click here for additional data file
Genes (8): CDK11B, PTPN11, RAVER2, CUL1, DNAJC8, NUDC, CSNK2B, PIK3AP1

Column: pone.0070498.s012.xlsx-S3-OVC_modules-Unnamed_46
Caption: genes is 57. All genes in the modules are listed in Table S2 and **Table S3**  List of identified modules for OVC. (XLSX)  Click here for additional data file
Genes (8): RAC1, PSMA5, CTPS1, DR1, DBF4, PIK3CD, RB1, CDK17

Column: pone.0070498.s012.xlsx-S3-OVC_modules-Unnamed_47
Caption: genes is 57. All genes in the modules are listed in Table S2 and **Table S3**  List of identified modules for OVC. (XLSX)  Click here for additional data file
Genes (8): SAP18, RBM11, DAB2, PPM1A, PSMA7, DDIT4L, CDK5, E2F1

Column: pone.0070498.s012.xlsx-S3-OVC_modules-Unnamed_48
Caption: genes is 57. All genes in the modules are listed in Table S2 and **Table S3**  List of identified modules for OVC. (XLSX)  Click here for additional data file
Genes (8): DAPP1, CDKN2A, SORBS2, RXRA, PRKCE, DDX6, PSMB1, ERCC1

Column: pone.0070498.s012.xlsx-S3-OVC_modules-Unnamed_49
Caption: genes is 57. All genes in the modules are listed in Table S2 and **Table S3**  List of identified modules for OVC. (XLSX)  Click here for additional data file
Genes (8): PSMB10, PRKCZ, DFFA, CDKN3, STAT1, ERCC2, DEK, SFN

Column: pone.0070498.s012.xlsx-S3-OVC_modules-Unnamed_50
Caption: genes is 57. All genes in the modules are listed in Table S2 and **Table S3**  List of identified modules for OVC. (XLSX)  Click here for additional data file
Genes (8): CENPA, DNA2, PSMB8, SMYD3, TOPBP1, PSEN1, EXOSC10, DNAJC5

Column: pone.0070498.s012.xlsx-S3-OVC_modules-Unnamed_51
Caption: genes is 57. All genes in the modules are listed in Table S2 and **Table S3**  List of identified modules for OVC. (XLSX)  Click here for additional data file
Genes (8): EXOSC5, CENPE, DNM2, PSMD9, SNRPA1, PTEN, TSC1, DNAJC8

Column: pone.0070498.s012.xlsx-S3-OVC_modules-Unnamed_52
Caption: genes is 57. All genes in the modules are listed in Table S2 and **Table S3**  List of identified modules for OVC. (XLSX)  Click here for additional data file
Genes (8): SRF, DNMT1, FANCL, DR1, VEGFA, PTTG1, CENPF, PTPN11

Column: pone.0070498.s012.xlsx-S3-OVC_modules-Unnamed_53
Caption: genes is 57. All genes in the modules are listed in Table S2 and **Table S3**  List of identified modules for OVC. (XLSX)  Click here for additional data file
Genes (8): YWHAZ, SRPK1, PXN, E2F1, FUBP1, DOCK7, RCC2, CENPH

Column: pone.0070498.s012.xlsx-S3-OVC_modules-Unnamed_54
Caption: genes is 57. All genes in the modules are listed in Table S2 and **Table S3**  List of identified modules for OVC. (XLSX)  Click here for additional data file
Genes (7): SRSF9, DSP, TACC3, GFI1B, CENPN, EDF1, RAC1

Column: pone.0070498.s012.xlsx-S3-OVC_modules-Unnamed_55
Caption: genes is 57. All genes in the modules are listed in Table S2 and **Table S3**  List of identified modules for OVC. (XLSX)  Click here for additional data file
Genes (7): EIF4A3, CENPQ, TPX2, DYNLL1, STC2, H2AX, RASA1

Column: pone.0070498.s012.xlsx-S3-OVC_modules-Unnamed_56
Caption: genes is 57. All genes in the modules are listed in Table S2 and **Table S3**  List of identified modules for OVC. (XLSX)  Click here for additional data file
Genes (7): DYNLT1, EPRS1, SUB1, UBE2C, RB1, CENPT, HDLBP

Column: pone.0070498.s012.xlsx-S3-OVC_modules-Unnamed_57
Caption: genes is 57. All genes in the modules are listed in Table S2 and **Table S3**  List of identified modules for OVC. (XLSX)  Click here for additional data file
Genes (7): XPO1, SCAMP1, EDN1, SUPT5H, HNRNPR, CEP164, ERCC1

Column: pone.0070498.s012.xlsx-S3-OVC_modules-Unnamed_58
Caption: genes is 57. All genes in the modules are listed in Table S2 and **Table S3**  List of identified modules for OVC. (XLSX)  Click here for additional data file
Genes (7): EPHB2, ERCC2, CEP170, STAT3, ZW10, TAF11, HPS6

Column: pone.0070498.s012.xlsx-S3-OVC_modules-Unnamed_59
Caption: genes is 57. All genes in the modules are listed in Table S2 and **Table S3**  List of identified modules for OVC. (XLSX)  Click here for additional data file
Genes (7): TBP, TIE1, ILF3, CEP290, EPRS1, AURKB, ERH

Column: pone.0070498.s012.xlsx-S3-OVC_modules-Unnamed_60
Caption: genes is 57. All genes in the modules are listed in Table S2 and **Table S3**  List of identified modules for OVC. (XLSX)  Click here for additional data file
Genes (7): EXOSC10, ELOA, JUN, TYK2, ERBB2, CEP55, BUB1

Column: pone.0070498.s012.xlsx-S3-OVC_modules-Unnamed_61
Caption: genes is 57. All genes in the modules are listed in Table S2 and **Table S3**  List of identified modules for OVC. (XLSX)  Click here for additional data file
Genes (7): VAV2, CENPU, ERC1, EXOSC4, KIF13A, TFAP2A, CEP72

Column: pone.0070498.s012.xlsx-S3-OVC_modules-Unnamed_62
Caption: genes is 57. All genes in the modules are listed in Table S2 and **Table S3**  List of identified modules for OVC. (XLSX)  Click here for additional data file
Genes (7): VAV3, ESR2, EXOSC5, KPNA2, CETN2, NPM1, THRA

Column: pone.0070498.s012.xlsx-S3-OVC_modules-Unnamed_63
Caption: genes is 57. All genes in the modules are listed in Table S2 and **Table S3**  List of identified modules for OVC. (XLSX)  Click here for additional data file
Genes (7): FGD6, FEZ1, RAN, VCAN, LEF1, TNK2, CHEK1

Column: pone.0070498.s012.xlsx-S3-OVC_modules-Unnamed_64
Caption: genes is 57. All genes in the modules are listed in Table S2 and **Table S3**  List of identified modules for OVC. (XLSX)  Click here for additional data file
Genes (7): FUBP1, LSM2, TOP2A, VEGFA, RCC1, CHUK, FRS2

Column: pone.0070498.s012.xlsx-S3-OVC_modules-Unnamed_65
Caption: genes is 57. All genes in the modules are listed in Table S2 and **Table S3**  List of identified modules for OVC. (XLSX)  Click here for additional data file
Genes (7): TERT, GBP2, CLIP1, MAP1B, FXYD1, ZFYVE16, TRAF2

Column: pone.0070498.s012.xlsx-S3-OVC_modules-Unnamed_66
Caption: genes is 57. All genes in the modules are listed in Table S2 and **Table S3**  List of identified modules for OVC. (XLSX)  Click here for additional data file
Genes (6): MCM2, COPS8, GEMIN7, FZR1, ZBTB16, TOP2A

Column: pone.0070498.s012.xlsx-S3-OVC_modules-Unnamed_67
Caption: genes is 57. All genes in the modules are listed in Table S2 and **Table S3**  List of identified modules for OVC. (XLSX)  Click here for additional data file
Genes (5): GFI1B, MCM4, ZMYM2, GADD45A, CR2
